Paper: PMC11526126
Gene lists read by software from the paper's tables and supplementary files (Rummagene). Names were converted to human gene symbols, whatever the organism studied; row order is not kept.

Column: 41598_2024_75947_MOESM1_ESM.xlsx-Supplemental_Table_5-Supplemental_Table_5_Gene_lists_for_the_first_six_organoids_principal_components
Genes (180): VSTM2L KLK6 ROBO1 RBP1 ADGRL2 HLA-DRB1 A1CF THBS2 ART3 URAD PHACTR3 SLCO1B3 METTL27 CRYBB2 HLA-DQB1 MS4A12 LYPD8 BTNL8 PTPRD SLC6A9 KLK11 MSN NID1 HRCT1 ALOX5 UTY ALDH1L2 REN F8A3 MSLN ARHGDIG SLC28A2 BTNL9 SLC7A5 AQP6 HHLA2 LY6D ZFP57 ACSS3 SDCBP2 KRABD1 OLFM4 GSTT2B SYNPR PSCA IHH TMEM40 SPINK5 C11orf86 ATP12A ZNF626 SMC1B MYH4 PLA2G2A SPART LY6G6D BST2 EIF1AY CD177 TNFRSF11B CD70 SMOC2 CDKN2A CHAC1 AQP5 ABCG2 HMGCS2 TDRD1 DEMA1 LCN15 CLCA4 HOXD11 PDE4C NXPE1 CDHR5 GUCA2A UPK3A TUBA1A COXFA4L2 SMN2 IL33 ECHDC3 CLIC3 MT1H SLC30A10 MMP7 CDHR2 MSX2 LRRTM1 DUOXA2 RDH12 CALB1 CYP4F11 KLK7 RETNLB FOXJ1 SULT1C2 DUOX2 DDX3Y FUT9 ID1 NXPE4 TFF2 STC1 ERAP2 CXCL5 SPINK1 TTYH1 CELA3B ELAPOR2 GPR15LG PHGDH FABP2 TMSB4Y TNNC1 G0S2 LAMA1 NALF1 DHRS9 HOXD9 SULT1A1 TBC1D3D PDLIM4 ARSL SLC26A3 MMP1 FABP1 NEFL SLFN13 SLC38A3 DKK1 PRSS2 HLA-DRB5 SLC51B KRT6B NPIPB15 HOXD13 ZFY CADPS ASCL2 CTAG2 HPN HLA-G PRSS21 MT1G HOXD10 RCN3 THNSL2 ARL4C CSTA SLC14A1 MIA CEACAM1 SST TRIM72 CXCL14 CEACAM7 NUPR1 EMB KDM5D GATD3 GATM POMC NLRP2 USP9Y HOXD8 KLK10 PRSS1 MCOLN2 TCIM PXDN MUC5AC HPGD PSAT1 PNMA8A KRT20 AQP8 AKR1B10 SULT1B1 PTPN13
